Paper: PMC5921080
Source: Rummagene, which extracts columns of genes from supplementary tables. Genes are given as human symbols even where the study used another organism, and not in the table's order.

Column: v1.xml-Table_1-SCA_type
Genes (25): ITPR1 ELOVL5 CCDC88C FGF14 SPTBN2 ATXN3 TGM6 TBP CACNA1G ATXN10 PDYN ATXN1 ELOVL4 AFG3L2 ATXN7 TTBK2 PRKCG PPP2R2B TWNK CACNA1A EEF2 TRPC3 NOP56 KCNC3 TMEM240

Column: v1.xml-Table_1-Gene_Name
Genes (28): ATXN1 PDYN DAGLA ELOVL5 ATXN3 PPP2R2B SPTBN2 ATXN10 TRPC3 ELOVL4 FGF14 AFG3L2 NOP56 TMEM240 CACNA1G BEAN1 PRKCG CCDC88C KCNC3 TGM6 ATXN7 CACNA1A TTBK2 ATXN2 KCND3 ITPR1 TBP EEF2

Column: v1.xml-Table_2-Dystonia_type
Genes (15): SGCE PRKRA GNAL SLC2A1 COL6A3 PNKD PRRT2 TAF1 GCH1 HPCA THAP1 TOR1A ANO3 TUBB4A ATP1A3

Column: v1.xml-Table_2-Gene_Name
Genes (20): PNKD GCH1 ANO3 GNAL SPR COL6A3 PRRT2 HPCA TAF1 ATP1A3 TH THAP1 TUBB4A KCTD17 PRKRA SGCE CACNA1B CIZ1 SLC2A1 TOR1A
